Paper: PMC12265080
Source: Rummagene, which extracts columns of genes from supplementary tables. Genes are given as human symbols even where the study used another organism, and not in the table's order.

Column: Data_Sheet_1.pdf-1-ID_Pair
Genes (20): ATP5PF BBS9 C3 C5 C6 C7 F3 F5 F7 HM13 HSPB8 POLR3H RPS16 RPS17 RPS19 RPS20 RPS21 RPS23 RPS5 TBL1XR1
